Paper: PMC11109216
Source: Rummagene, which extracts columns of genes from supplementary tables. Genes are given as human symbols even where the study used another organism, and not in the table's order.

Column: 41598_2024_62299_MOESM4_ESM.docx-0-Gene
Genes (21): GMNN MCM2 MCM5 ORC1 MCM7 GINS3 ORC4 RPA1 CDC45 MCM6 CCNA1 GINS1 CDT1 MCMBP MLLT3 MCM3 GINS2 MCM4 GINS4 MCM10 ORC2

Column: 41598_2024_62299_MOESM5_ESM.docx-0-Gene
Genes (11): MCM2 MCM7 CDT1 CDC45 CDC7 CDC6 MCM4 MCM6 GINS3 GINS4 MCM5
